Paper: PMC9243265
Gene lists read by software from the paper's tables and supplementary files (Rummagene). Names were converted to human gene symbols, whatever the organism studied; row order is not kept.

Column: fonc-12-876360.nxml--Gene
Caption: METTL1, NCBP1, NCBP2, NSUN2, and WDR4 DEMGs in tumor samples ( Figure 1B and **Table 1**)  Differences in the expression of m7G-related genes in the TCGA-LUAD cohortMETTL1WDR4NSUN2DCPSNUDT10NUDT16NUDT3AGO2CYFIP1EIF4EEIF4E1BEIF4E2EIF4E3GEMIN5LARP1NCBP1NCBP2EIF3DEIF4A1EIF4G3IFIT5LSM1NCBP2LSNUPN
Genes (24): AGO2, CYFIP1, DCPS, EIF3D, EIF4A1, EIF4E, EIF4E1B, EIF4E2, EIF4E3, EIF4G3, GEMIN5, IFIT5, LARP1, LSM1, METTL1, NCBP1, NCBP2, NCBP2L, NSUN2, NUDT10, NUDT16, NUDT3, SNUPN, WDR4
